Paper: PMC13752323
Source: Rummagene, which extracts columns of genes from supplementary tables. Genes are given as human symbols even where the study used another organism, and not in the table's order.

Column: 41514_2026_446_MOESM1_ESM.pdf-8-Gene
Genes (21): TNFSF13B ACCS ABO ATP13A4 AMPD3 CD8A CLEC4C ABCG1 TRIM4 DTX3L CCDC78 CD79A C5AR1 ALDH3B1 ALOX5AP AIM2 LDHD SLFN12 CAMKK1 TCF19 SLCO3A1

Column: 41514_2026_446_MOESM1_ESM.pdf-9-LDHD
Genes (8): PRR16 MS4A1 LGALS3BP ECHDC3 UGT2B17 POU2AF1 FCMR SLFN12

Column: 41514_2026_446_MOESM2_ESM.xlsx-S1a_Horvath-Unnamed_7; 41514_2026_446_MOESM2_ESM.xlsx-S1f_Gene_Overlap-Unnamed_2
Genes (39): PFKM RMDN3 SLC71A2 DECR1 MEF2C TMOD2 ABCF2 MAP3K8 KMO FAM177B FCRL1 UBXN10 HSPG2 SAMD4A EBF1 RASGEF1B MYCN PCDH9 GOT1 MOB3B ITSN2 FAS IGFBP2 GNB4 LONRF3 CCSER1 REL MS4A1 COL19A1 SCN3A KCNH8 PTK7 ATP2B1 BCR STEAP1B CTSF BANK1 PROCR PTPRK

Column: 41514_2026_446_MOESM2_ESM.xlsx-S1b_Hannum-Unnamed_7; 41514_2026_446_MOESM2_ESM.xlsx-S1f_Gene_Overlap-Unnamed_3
Genes (114): STK33 FAM43A DSC2 CNKSR2 ADGRA3 P2RY10 C12orf42 PRSS16 KCNH8 BACH2 LARGE1 CEACAM8 CRYBG2 CD19 ZBTB38 BPI N4BP3 SERINC2 EBF1 HAVCR2 BCL7A TLE1 PATL2 SH2D1B IGLL5 ZNF667 SEPTIN8 MS4A1 AZU1 CR2 FCRL1 GCLM AFF3 OLR1 RAP2A PMEPA1 ABCB4 SNX22 NUGGC MEF2C RASGEF1B ZNF135 INHBA DEFA4 TSPAN13 NREP HTRA3 MOB3B SPAG6 MMP8 AKAP6 LYPD2 CD248 ZNF439 KMO HS3ST1 DYNLT5 CD79B FBLN2 PLD4 CDKN2A TXK RHOU BEX1 PCDH9 PTPRK CD72 SYT17 CD22 SPRY1 ERG CLEC17A ABCA13 KLHL14 FAM177B MPO PRICKLE1 PTH2R NT5E HES1 BLNK ARHGAP32 CTSG CDC14B ITGB1 COL19A1 CACNB3 CORO2B EIF2AK3 NIBAN3 ARK2C HVCN1 LTF SATB2 EFNA5 BANK1 CAMP CEACAM6 GLDN VPREB3 SLC35G2 CCSER1 PRCD SCN3A CFH TSPAN3 PTPN22 STXBP6 COL17A1 HSPA4L CDKN1C EPB41L2 L3MBTL4 NRCAM

Column: 41514_2026_446_MOESM2_ESM.xlsx-S1c_PhenoAge-Unnamed_7; 41514_2026_446_MOESM2_ESM.xlsx-S1f_Gene_Overlap-Unnamed_4
Genes (416): CAMP SLC26A8 ASH2L SEC62 AHSP ZNF438 GABARAPL2 POLQ SSBP2 SERPINB10 GCH1 ZCCHC14 FAT4 KCNT2 GRAMD2B ATG14 FRMD3 CD274 CD2AP C5orf63 MAP7 BARD1 RBX1 XK ANOS1 F5 ELL2 UBE2C ARK2C ARL6IP1 SPIB TMEM9B TSPAN17 NT5E MAPK14 MPO AGFG1 TSPYL5 GNG7 CIT RHOT1 LCN2 PGF CLBA1 SLC4A10 SAMD9L CCR3 NCOA7 NAIP SLC7A11 CEACAM6 WASF1 ADAM9 RAB3IP ABCB10 LDHA CARD6 SMARCD3 KLHL22 CRISP2 SEPHS2 FAM20B RHAG PNP CACNA1E MAOA NCR3LG1 THOC7 SATB1 PLD4 HBD RAP2A CLEC5A MS4A4A PCOLCE2 DNASE1L3 CCNDBP1 UROD FZD5 DEFA4 CUX2 CA1 GCLM SAMSN1 TXN ATP5F1E RC3H2 CRYM ZNF211 NETO2 TIMM23 C3AR1 SGMS1 PDE3B TCN1 EPSTI1 ZNF462 ADGRA3 PRSS35 POLR1D CDK8 NEDD4L TMTC2 ARHGAP32 EVC RNASE2 SLC16A1 CPOX CDKN2B MICOS10 FAM20A CLIC2 ACER3 NOL3 CACNA2D3 HTRA3 CDK13 TPM1 DUSP3 ZNF160 GCLC GLDN S100A12 UHMK1 CD247 ZBTB16 AK5 S100A8 ANKRD22 LHFPL2 THEM5 ERI1 DYNLL1 NPDC1 CYSTM1 HVCN1 KIT MFHAS1 NRN1 ANXA3 SLFN11 APOL4 GPR84 FBLN2 PA2G4 FHDC1 COL13A1 PGM2L1 TLR5 MCTP1 METTL9 DGKK MMP28 AP2B1 ZNF667 BEX1 CDC42EP3 BPGM RBFOX2 TIGD3 KLRF1 AMFR CD36 PMEPA1 ASPM TTL ERFE GLIS3 GBP1 ZNF671 PPP1CB GID4 DDX60L ANLN CMAS MAP2K6 STOM BCAM BMAL2 ZKSCAN1 OXSR1 RBM4B MRPS15 PODXL2 RHCE UBE2E3 PTPDC1 ZNF835 CRISP3 MCOLN3 SLC1A3 PDCD1LG2 ZNF550 LRRC2 PHF20 CNIH4 CD59 ZNF727 NUDT4 IFI44 FOXQ1 FFAR3 SLPI PCMT1 KRT72 CDKN2A TRPS1 LMNB1 NCEH1 BCL2L15 GHITM OLR1 CREG1 SAP30 MSMO1 CIRBP JADE1 CCDC68 TOP2A ZMAT4 TRIM69 POC1B E2F1 SERPINF1 SERINC2 CAPN13 DCTN4 HK1 SNX3 BPI TAB3 ENDOD1 RNF14 ABCG2 WDR26 CDYL2 CDCA7 ZDHHC2 PTPRK RPGRIP1 DRAM1 CLIC3 IFI27 SELENOP ITGB1 MGAM2 HP USP43 TLE1 SH2D1B NRIP3 TXK DCAF10 CACNB4 NRCAM PRDX1 SLC16A10 MMP8 MGST1 DHRS3 LEPROTL1 TERF2IP SLC25A24 P2RX7 AIM2 MTHFD2 ANKUB1 YWHAH HNRNPLL TMCC2 TRHDE VTI1B AKAP6 ZNF274 TKTL1 ZNF595 TAB2 ZSCAN18 GYG1 MMP1 MYO10 DNAJB5 CDH6 CISD2 LTF RAB13 LTA4H HSPA4L ZNF814 FANCI TIFA TMEM178B DDIAS MCEMP1 FCGR1A PCGF5 CSDE1 HEXIM1 ZMAT2 TPX2 DIAPH2 ERG PITPNC1 IFI16 RIPOR3 EFHC2 TMIGD2 CASP1 ZNF417 XKRX UBE2H OLFM4 IL10 NOS1AP C6orf62 ZC3HAV1 WSB2 ASPH TOP1 PLXDC1 C8orf88 MKRN3 DPY19L1 SPIC KAT2B CTSG PLSCR4 DYNLT5 PTTG1 ACP1 ZNF677 EXPH5 NRG1 PLSCR1 GADD45A PAFAH2 DEFA3 DSC2 CGAS RNF217 CEACAM8 SUCNR1 SRD5A1 ZNF135 EDAR LYPD2 SDC2 ZNF439 KREMEN1 GPA33 REXO2 ADAMTS1 UGCG APBA2 GALNT14 SP100 AK4 TMEM220 LEPR CDK14 SGPP2 PTGFR KNL1 P2RY10 PTH2R CCRL2 NOG FAM241A FEZ1 FAM43A CCDC71L CHPT1 AJAP1 TMEM165 INHBA PIWIL4 PLSCR2 TCEA1 PARP9 MAP3K20 AOC3 TMEM183A CTNNAL1 DCK LINGO2 SACK1A TBPL1 ANKRD9 IFIT1B DPCD CDC27 FGF2 EPS15 JAK1 ABCA13 GOLPH3L TCTN1 KLHL13 TFRC RASGRF2 TFDP1 EZH2 COL17A1 ABCB1 ZNF154 GDF15 GLRX5 C5 SIAH2 ERCC6 ABTB3 TMEM200A SRPK1 BACH2 CDC6 TMEM14B

Column: 41514_2026_446_MOESM2_ESM.xlsx-S1d_GrimAge-Unnamed_7; 41514_2026_446_MOESM2_ESM.xlsx-S1f_Gene_Overlap-Unnamed_5
Genes (588): SH3GLB1 MB21D2 GPR84 TCF20 ANAPC15 OLR1 COQ8A DTX4 SOCS3 TSPEAR RHOT1 PRDX1 CLEC9A PGAP1 LGALS8 CKB SERPINE2 HLA-DOA SERPINB10 RNASE2 HSD3B7 CFAP161 FPR3 HLA-DMB DGKH MGST3 PF4 MEF2A CACNA1E NDRG2 ARID5B MGST1 HINT1 CTTN CDKN2B VCAN TMEM260 ALDH9A1 PLSCR1 ZBTB7C SH3BP4 FAM117B CDK6 HMGB2 LRP2 FAXDC2 PSMA6 CD36 TTC39C APCDD1 RIDA SSBP2 GNG7 EFCAB11 CHRNA4 ABCA13 FANK1 CTTNBP2 SUMO3 RBM4B RNASE1 FBN2 PECR TMEM165 IMPG1 MDFIC SLC16A1 CD93 CLDND1 IFIT5 ATP5MF TMTC2 MATCAP1 FAM53B KLHDC7A GATA2 MSL3 CLEC4D SAMSN1 ARG1 ADGRA3 SYT17 GRHL1 CCR8 DHRS3 TTN CISH TRIM6 GADD45A ANOS1 CTNND2 MINAR1 TBC1D12 PARP9 F5 PTGER2 ZKSCAN1 HGD ANKUB1 AMN1 NEFL AKAP12 TRIM69 LRP8 MCEMP1 S100A10 IFI44L COX7A2L NSMAF NDUFA12 NCOA7 CACNA2D3 VPS41 COL17A1 CAVIN2 LYNX1 C4orf36 HSF4 IL4 NRXN2 CAPN2 ZDHHC1 FAM168B TRPS1 PAG1 TIFAB VAMP8 TLR10 NINJ2 GUCY1A1 CCDC187 ADGRG6 JADE1 TTC28 SOCS2 EIF4A3 HLA-DRB1 DCSTAMP GPR25 NRG1 CD274 TMPRSS11E LAMTOR5 LRP1B ALDH6A1 ZNF740 TNFRSF8 ANXA3 SI NEURL1 CCDC71L CIPC HCAR2 HNRNPLL RCSD1 CARD16 DOCK4 PPARG CHIT1 TMEM178B EPSTI1 HELB RTCA PDE3A MYO10 WDR45B LMNB1 CAPN13 UTP6 FOXD3 RNF217 FAM241A SEMA6B CD1C ALPK2 SLC4A10 CHI3L1 PLEKHO1 DCBLD2 P2RY10 UPP1 SCRN1 PLD4 TMEM107 HLA-DPA1 SLITRK4 SDHAF3 IFI27 TMEM123 SGK1 S100A9 PCDH9 KAT7 LTA4H TAGLN APLNR ABCB1 TP53INP2 ZFP36L1 PHF20 SAMD9L TMEM200A SRPK1 MPZL1 CPOX CCR2 MPPED2 ZNF185 MFAP3L PPP1R3G SEZ6L CYP1B1 SRD5A1 BEND2 ZNF233 DDX60L PHF11 CCR4 DYTN ZNG1C GALM PDE5A METTL9 P2RY6 SPTLC3 FBLN2 SLPI TCTN1 USP18 FBXL8 LYPD2 MPP3 DISC1 ZNF763 PTGFR RAB9B ITCH ARHGAP24 ST6GALNAC1 GREM2 PXK CASP1 MAOA NOG HERC6 TLL1 KCND3 SLC39A8 TIFA NRIP3 SAP30 SLC1A3 MFHAS1 CSNK1A1 KLHL29 CROCC2 SEC24A KCNA2 EIF4E3 TMEM132B FAP ACVR2A KIAA1958 MS4A4A MX1 CYSTM1 ANK2 GSTK1 STX2 PLSCR2 TPPP3 NFE2L2 UACA AK5 CD80 ERCC6 TTF1 TRIM25 S100A8 AHRR CDKN1C STAB1 PDE8B MAP7 SCARA5 MMP8 SLC37A3 GNAI1 CDKN2C ANXA1 TMEM45B ANKRD22 HLA-DPB1 PLXNA4 HDGFL3 EDA SLC26A8 PCMT1 P2RX4 HLF PRPF4 SGMS1 SH2D1B ZNF595 TLR5 LPAR6 ZCCHC2 DACH2 TIGD3 SYTL5 EBF3 SEPTIN8 SETX BMAL2 EDN3 THSD7A GALNTL6 PDE4D SCART1 ACSL6 CNIH4 IL9R CD44 SLC4A3 IL1RN HCAR3 MYD88 PRSS35 FLNB SMARCA1 CSGALNACT1 GRIA1 AK4 ILDR1 JARID2 CNIH3 CPPED1 GABRR2 USP46 OMG MCM5 EIF2AK2 RIGI EMB DENND2C ZNF438 IL32 HRH1 DNM3 DUSP3 MTHFD2 SNN ADRA2A PHTF1 KIF26B SNX9 ZMAT4 GRAMD1C CCR3 TXN WDR82 DEGS1 ARHGAP32 BATF3 MGAT3 ABTB3 PID1 ITGB8 FANCD2 HORMAD1 ADAM9 CACNB4 MUC1 COL14A1 INAFM2 TEK FAM43A CDC42EP3 FMO2 SH2D4A CABP4 OAS3 ANO5 ZNF521 MYLK ASPH FAM20A MTARC2 DAAM2 SLC51A STXBP1 PITPNC1 BEX1 PDSS1 EGLN3 CD48 GNAZ CARD6 ASF1B FSTL1 SASH1 COL13A1 GASK1B LSMEM1 SLC7A11 NDUFB3 GEM FBXO48 HVCN1 BIVM AP1M2 ATP5MG KREMEN1 CASP9 NUP93 NAALADL2 GLRX FOXP3 SLBP TRIM22 FCGR1A UBE2J1 AFF1 MAPK14 ZCCHC14 TMEM116 PALLD LONRF3 ATP1A2 SNIP1 CIAO2A LY96 SP100 CC2D2B HERC5 NBEA SOS1 TAB2 RAB27B B3GALT2 IFI44 FLVCR2 RPGRIP1 EVC LRRN3 ADM LAMA2 GOLPH3L IFI6 GPR157 CAMP GCLM NAALAD2 SLC22A4 ADAMDEC1 CCR9 SMARCD3 CRISP3 NOL3 AKAP6 CSGALNACT2 BAG4 TENM1 RGL1 GYG1 NRP1 LTF CASS4 JCHAIN IFIT1 GPR55 VIPR2 GPR155 VIL1 SH3RF3 INSC MGAM2 NAIP AMACR HDC ADAM23 PTPRG CHMP5 LDLR ASGR2 RBFOX2 ZC3HAV1 GRK5 MCOLN3 LDHA C8orf88 SLC6A4 CORO2A ITGA1 RSAD2 ATP13A3 CACHD1 IGSF9B TNFSF8 PPP1R17 SEPHS2 IFIH1 BPIFB6 SETD7 PRDM1 NPDC1 CLEC5A JAK1 TNFAIP6 GDF15 ELK3 PTGFRN LILRA4 ANGPT1 TBC1D30 ALDH1A1 IFI16 ARMC3 HP DSC2 SLC7A1 CDH2 PAQR7 GPM6A BACH2 ZNF211 HTRA1 TNFSF13B RTKN2 COCH MAP3K20 KDSR SLC44A1 OAS2 DDX28 GPR171 SIGLEC1 DDX60 ARPP21 ADNP2 IGSF23 CHI3L2 VNN1 PRTG NRCAM TNNT1 GPR162 CGAS MT-ND6 ZNF462 SERINC2 CSMD2 TRMT9B DTNA KCNJ6 SUSD4 ANKRD18B FAT4 MAP2K6 ZNF135 GPR15 FBXO39 ATP11B DACT2 CMPK2 SEMA3G PDE6C PTK7 XAF1 KLHDC7B CCDC141 SHISA4 CAVIN3 IL2RA BAIAP2 GALNT14 HDAC4 HPRT1 S100A12 ACVR1 ST6GALNAC5 RABGAP1L XKRX C22orf39 ROR1 ATP8B4 CD177 NT5DC2
